Paper: PMC9996882
Gene lists read by software from the paper's tables and supplementary files (Rummagene). Names were converted to human gene symbols, whatever the organism studied; row order is not kept.

Column: 13072_2023_483_MOESM3_ESM.xlsx-Sheet1-Unnamed_0
Caption: Demethylation of gene promoters play a critical role in RCC progression [**3**]  Additional file 3. The proteins interacting with PCGF6 were analyzed by mass spectrometry
Genes (58): RAB11A, KLK10, IQSEC1, YBX3, HMGN4, PSMA2, CBX3, DECR1, RPL30, SF3A1, NT5C3A, RAB6B, VCL, VAT1, IL1RN, KDM5D, BRCA2, IL36RN, RPS9, JUP, RPS26, DBI, EIF3C, MAX, FLNA, HMGN3, CTSH, EPPK1, PSMB3, CADM1, EFHD2, FDPS, PPIF, MAP3K1, LASP1, HNRNPA2B1, AADAT, CISD1, UBA1, CTSV, EHD1, CBX6, CLTC, KLK6, VDAC2, RIDA, RNF2, CAPN1, RING1, ZNF526, MXD1, SLTM, KLK14, PKP1, GLRX, ARF1, HNRNPM, MDH2
